Paper: PMC2940769
Source: Rummagene, which extracts columns of genes from supplementary tables. Genes are given as human symbols even where the study used another organism, and not in the table's order.

Column: 1471-2350-11-128.nxml--Gene_name
Caption: a given gene, and the cDNA in COSMIC refers to the coding sequence (CDS) [**1**]  Statistics of cancer genes with not less than 100 mutationsAPCPTENVHLCDKN2ANF2CEBPAKITTP53EGFRCTNNB1NOTCH1PIK3CAPTCH1NF1RB1ATMWT1SMAD4RUNX1CDH1FLT3MEN1BRAFSTK11GATA1Mean
Genes (25): APC, ATM, BRAF, CDH1, CDKN2A, CEBPA, CTNNB1, EGFR, FLT3, GATA1, KIT, MEN1, NF1, NF2, NOTCH1, PIK3CA, PTCH1, PTEN, RB1, RUNX1, SMAD4, STK11, TP53, VHL, WT1
